Gene lists read by software from the paper's tables and supplementary files (Rummagene). Names were converted to human gene symbols, whatever the organism studied; row order is not kept.

Genes (23): ADA2, AP1S3, AQP1, AQP4, CARD14, CD8A, ELANE, FASLG, FLT1, HAX1, IL10, IL10RA, IL1RN, IL2, IL36RN, IRF1, ITGA4, KDR, LPIN2, MBP, MEFV, MVK, MX1
Column: fneur-09-00130.nxml--Gene_abbreviation
Caption: A gene panel (Table **1**)  List of the 45 genes associated with acute hemorrhagic encephalomyelitis/autoimmune inflammatory disorders studied in our patientMYOM2NLRC4NLRP12NLRP3NLRP7NOD2NRP1OCLNPDCD1PLCG2PSMB8PSTPIP1RANBP2RBCK1RPS27ASH3BP2SLC29A3STAT1TMEM173TNFRSF11ATNFRSF1AVEGFA

Genes (22): MYOM2, NLRC4, NLRP12, NLRP3, NLRP7, NOD2, NRP1, OCLN, PDCD1, PLCG2, PSMB8, PSTPIP1, RANBP2, RBCK1, RPS27A, SH3BP2, SLC29A3, STAT1, STING1, TNFRSF11A, TNFRSF1A, VEGFA
Column: fneur-09-00130.nxml--Gene_abbreviation_1

Paper: PMC5857578
